Paper: PMC13310763
Source: Rummagene, which extracts columns of genes from supplementary tables. Genes are given as human symbols even where the study used another organism, and not in the table's order.

Column: 41590_2026_2535_MOESM6_ESM.xlsx-AdultTEM1_trajectory_genes-gene
Genes (1289): ABAT, ABCA3, ABCA6, ABCB1, ABCB4, ABHD3, ABLIM1, ABRAXAS2, ABTB2, ABTB3, ACAA2, ACER2, ACMSD, ACOT4, ACOT6, ACOXL, ACSM1, ACTA2, ADAM12, ADAM19, ADAM23, ADAM28, ADAM29, ADAM32, ADAMTS12, ADAMTS13, ADAMTS16, ADAMTS17, ADAMTS18, ADAMTS19, ADAMTSL4, ADCY4, ADCY5, ADCY9, ADGRF3, ADGRG3, ADGRL2, ADGRL4, ADGRV1, ADTRP, AFAP1, AFDN, AFF3, AGAP1, AGBL4, AGO4, AHNAK, AHR, ALAS2, ALCAM, ALDH1L1, ALG13, ALOX5, ALX3, ANG, ANGPT4, ANGPTL2, ANK3, ANKDD1A, ANKH, ANKRD24, ANKRD28, ANKRD33B, ANKRD6, ANKRD7, ANO4, ANTXR2, ANXA1, ANXA2, ANXA3, ANXA4, AOAH, AP1S3, AP3B2, APOBEC3C, APOBEC3G, APOL1, AREG, ARHGAP10, ARHGAP11B, ARHGAP18, ARHGAP22, ARHGAP24, ARHGAP25, ARHGAP31, ARHGEF12, ARHGEF3, ARL3, ARL6IP6, ARMC3, ARSB, ARSJ, ARVCF, ASIC4, ASPM, ASTL, ATF3, ATP1B3, ATP2B2, ATP2B4, ATP6AP1, ATRNL1, ATXN1, AUTS2, AXL, B3GALT6, B3GALT9, B3GAT1, B3GNT4, B4GALNT3, B4GALNT4, B4GALT5, B9D1, BACE2, BACH2, BAG3, BAIAP2, BANK1, BASP1, BATF, BCAR3, BCL2, BCL2A1, BEST1, BEX1, BHLHE40, BHLHE41, BICDL1, BIRC3, BLK, BLNK, BLOC1S5, BLVRB, BMAL2, BMP8B, BNC2, BRCA2, BTBD2, BTBD9, BTD, C10orf90, C11orf91, C12orf75, C1QTNF4, C1S, C1orf141, C1orf159, C1orf21, C1orf74, C2orf42, C3, C3orf18, C4orf51, C6orf132, CA10, CACNA1B, CADM1, CADM4, CALD1, CALHM6, CAMK1D, CAMK2B, CAMK2D, CAPN2, CARNS1, CASR, CC2D2A, CCDC138, CCDC149, CCDC163, CCDC175, CCDC187, CCDC192, CCDC38, CCDC63, CCDC74A, CCDC80, CCDC81, CCDC83, CCL20, CCL3, CCL3L1, CCL4, CCL4L2, CCL5, CCN4, CCNH, CCR6, CCR7, CCSER1, CD14, CD19, CD200R1, CD22, CD226, CD28, CD4, CD40, CD40LG, CD44, CD58, CD74, CD79A, CD82, CD8A, CDC14A, CDC14B, CDC50B, CDCA4, CDH20, CDH22, CDH24, CDH4, CDK14, CDK20, CDK6, CDKL5, CEACAM21, CEBPA, CEBPD, CELSR1, CEMIP2, CENPB, CENPP, CEP112, CEP128, CEP135, CERK, CFAP276, CFAP299, CFAP73, CFAP77, CFAP99, CGAS, CHL1, CHN1, CHODL, CHRNA7, CHST15, CHST7, CHST9, CHSY3, CILP2, CIP2A, CLDN19, CLEC12A, CLEC17A, CLEC7A, CLECL1, CLIC2, CLIC4, CLIC5, CLIC6, CLMN, CMSS1, CMTM8, CNNM1, CNTNAP3B, COBLL1, COL13A1, COL15A1, COL4A3, COL5A1, COL5A3, COLGALT2, COLQ, COMP, CORO2B, COXFA4L3, CPE, CPHXL, CPNE8, CPQ, CPS1, CRADD, CRHR2, CRIM1, CRIP1, CRTAC1, CRTAM, CRY1, CSF1, CSF2, CSGALNACT1, CSMD3, CST7, CTBP2, CTNNA1, CTNNA3, CTNNAL1, CTNND2, CXCL13, CXCL16, CXCR3, CXCR4, CXCR5, CXCR6, CYB5R5, CYP1B1, CYP27A1, CYRIA, CYSLTR1, CYSLTR2, CYTH3, DAB1, DAPK1, DAPK2, DCDC2, DCHS2, DCLK3, DCP1B, DDR2, DDX20, DECR2, DENND2A, DENND3, DENND4A, DENND5A, DHRS7B, DIO2, DKK2, DKK3, DLG2, DLGAP1, DMRT1, DNAAF1, DNAI3, DNAJA4, DNAJB1, DNAJC1, DNAJC24, DNAJC28, DNAJC6, DNASE1L3, DNER, DOCK3, DOCK4, DOCK6, DOLK, DPP4, DPYSL4, DTHD1, DTNA, DUSP22, DUSP4, DYNC2H1, DYNLRB2, DYNLT3, DYNLT4, EAF2, EBI3, ECE1, ECE2, EDA, EDARADD, EDN1, EEF1AKMT3, EEIG2, EFEMP2, EGR2, EHBP1L1, ELAPOR1, ELOVL6, EMP1, ENC1, ENKD1, ENPP1, ENPP2, ENPP5, EOMES, EPAS1, EPB41L2, EPB41L3, EPB42, EPHA3, EPHA4, EPHA6, EPN2, EPSTI1, ERN1, ETV1, EVA1C, EVC, EXT1, FAAH, FAAH2, FAAP100, FAM107B, FAM110B, FAM135A, FAM149A, FAM171A1, FAM184A, FAM209B, FAM241A, FAM3B, FAM53B, FAS, FASLG, FAT3, FAT4, FBN3, FBXL14, FBXL17, FBXO2, FBXO27, FBXO32, FBXO43, FCER2, FCRL5, FER, FER1L5, FERMT2, FEZ1, FGD2, FGFBP2, FGFR3, FGGY, FHIP1A, FHIT, FHL1, FILIP1L, FLT1, FNDC1, FNDC11, FNDC3B, FNDC5, FOXO3, FOXP2, FREM1, FREM3, FRMD4A, FRMD4B, FRY, FSTL4, G0S2, GAB1, GAB2, GABPB1, GALM, GALNT10, GALNT13, GALNT18, GALNT3, GALNT6, GALNTL5, GAN, GAP43, GAPDHS, GAREM2, GARIN4, GAS2L1, GATA1, GBE1, GBP2, GBP5, GCLM, GCNT2, GEM, GFI1B, GFPT2, GGA2, GHDC, GHR, GIMAP5, GIPC2, GK, GLB1, GLCCI1, GLCE, GLI3, GLIPR1, GLP1R, GLT1D1, GLUD1, GLYAT, GMPPB, GNAO1, GNG2, GNG4, GNLY, GPAA1, GPAT3, GPBAR1, GPC3, GPC6, GPHN, GPR137B, GPR137C, GPR146, GPR183, GPR35, GPR37L1, GPR39, GRAMD1B, GRAMD2B, GRAP2, GRID2IP, GRIK2, GRIN3A, GRIP1, GSKIP, GULP1, GYG1, GZMA, GZMB, GZMH, GZMK, H1-1, H3-7, H4C13, H4C14, HAUS4, HBA1, HCN2, HDAC9, HDX, HEATR4, HEATR9, HECW2, HES1, HES4, HFM1, HGSNAT, HHLA2, HIGD1B, HIKESHI, HIVEP3, HK3, HLA-DMB, HLA-DPA1, HLA-DPB1, HLA-DQA1, HLA-DQB1, HLA-DRA, HLA-DRB1, HLA-DRB5, HM13, HNF4G, HNRNPLL, HOMER1, HPSE2, HRK, HS2ST1, HS3ST1, HS3ST5, HSP90AA1, HSPA1A, HSPA1B, HSPA6, HSPD1, HSPH1, HUS1B, ICOS, IDO1, IDO2, IER3, IFI30, IFIT2, IFIT3, IFNG, IFNGR1, IFT70A, IGDCC4, IGSF21, IGSF22, IKZF2, IKZF3, IL12RB2, IL13, IL13RA1, IL17D, IL18RAP, IL1A, IL1B, IL1R1, IL1R2, IL23R, IL27, IL2RA, IL4I1, IL5RA, IMMP2L, INAVA, INKA1, INPP4B, INTS6, IPO13, IQCM, IRAK2, IRF2BP1, IRF4, IRF8, IRGM, ISM1, ITFG2, ITGA1, ITGA5, ITGA7, ITGA9, ITGAE, ITGAV, ITGB4, ITK, ITPKA, ITSN1, IZUMO4, JAG2, JAKMIP2, JAZF1, JHY, KAZN, KCNAB1, KCNB2, KCNC2, KCND2, KCNIP4, KCNJ13, KCNMB2, KCNQ3, KCNQ5, KCTD16, KCTD3, KIAA0513, KIAA0825, KIF13B, KIF20B, KIF21A, KIF5C, KIF6, KIFBP, KIFC3, KIR3DL1, KIRREL2, KLHDC8B, KLHL13, KLHL14, KLHL20, KLHL21, KLHL29, KLHL4, KLKB1, KLRB1, KLRC1, KLRF1, KSR1, L1CAM, L3MBTL4, LAMA1, LAMA3, LANCL1, LARGE1, LCA5, LDLRAD3, LDLRAD4, LEFTY1, LGALS1, LGALS3, LGALSL, LGI4, LGR4, LGR6, LHFPL2, LHFPL4, LIFR, LILRB4, LIMA1, LINGO2, LMCD1, LMNA, LMNTD1, LMO2, LMTK1, LONRF3, LPCAT1, LRIG1, LRMDA, LRP12, LRP2, LRRC23, LRRC32, LRRC49, LRRC61, LRTM3, LYPD6B, LYZ, MAF, MAGI1, MAGI3, MAGIX, MAMLD1, MAN1A1, MANF, MAP2, MAP3K19, MAP3K5, MAP4K5, MAPK10, MARCKS, MAST4, MB21D2, MBD3L1, MBNL2, MBNL3, MBOAT1, MCC, MCOLN2, MCTP1, MDFIC, MDGA1, MDK, ME1, MEGF9, MEIS1, METRNL, METTL24, MFAP3L, MFHAS1, MFSD11, MGST3, MICAL2, MICAL3, MID1, MIP, MIPEP, MITF, MLF1, MMP15, MMP16, MMP19, MMP28, MNDA, MNS1, MOB3B, MOCS3, MOGAT1, MORC4, MORN4, MPEG1, MPHOSPH10, MPHOSPH6, MRAS, MRPL1, MRPS6, MS4A1, MS4A7, MSC, MSS51, MT-ND6, MT1E, MTSS1, MUC1, MUC6, MUSTN1, MX2, MXI1, MXRA7, MYBL1, MYBPC1, MYC, MYH13, MYO1D, MYO1E, MYO6, MYOCD, MYOCOS, MYOZ3, MYPN, NAALADL2, NABP1, NAV1, NCAM1, NCEH1, NCKAP1, NCKAP5, NCMAP, NCS1, NDRG1, NDST1, NECTIN3, NEK2, NELL1, NELL2, NEO1, NETO2, NEXMIF, NFATC2, NFE2, NFIA, NFIL3, NFKB1, NFKBIA, NHLRC1, NIBAN1, NIPAL4, NKAPL, NKG7, NLRP3, NLRP9, NMRK1, NPC1, NPHS1, NPTX2, NR3C2, NR5A2, NR6A1, NRG1, NRG3, NRSN2, NTN4, NTRK2, NUS1, NYNRIN, OASL, ODAPH, ORMDL2, OSBPL3, OSBPL7, OTOGL, OTUD7B, OXCT2, P2RY13, P2RY14, P2RY8, P4HA1, PADI2, PADI6, PAK1, PALM3, PAM, PAQR5, PARD3B, PATL2, PAX5, PBX3, PBX4, PCBP3, PCED1B, PCSK5, PDE4B, PDE4C, PDGFD, PDK3, PELI1, PELI3, PER3, PERP, PEX3, PFN4, PGAP1, PGAP4, PHACTR2, PHF19, PHF24, PHF6, PHLDB2, PHLPP1, PHTF1, PIK3AP1, PIK3CB, PIK3R3, PIK3R5, PIM1, PKIA, PKP4, PLA2G2C, PLA2G4A, PLA2G4C, PLAAT3, PLAGL1, PLAT, PLAUR, PLCB1, PLCL1, PLCXD2, PLD1, PLEC, PLEK, PLEKHA5, PLEKHA6, PLEKHG1, PLEKHG6, PLEKHN1, PLGRKT, PLIN2, PLPP1, PLXDC2, PLXNA4, PLXNB1, PLXNC1, PLXND1, PMCH, PMEPA1, PNOC, PNP, POF1B, POFUT2, POGK, POLN, POU2F3, PPARG, PPCDC, PPM1L, PPP1R14C, PPP2R2B, PPP4R4, PRAG1, PRAM1, PRB2, PRB3, PRDM1, PRELID2, PRF1, PRICKLE1, PRKACB, PRKAG1, PRKCE, PRKG1, PRKN, PRKX, PRNP, PROM1, PROSER2, PRR15L, PRR5L, PRSS51, PRSS57, PSD2, PSTPIP2, PTGS2, PTH1R, PTK2, PTPN1, PTPN13, PTPN21, PTPN22, PTPRF, PTPRM, PUDP, PXDC1, PYHIN1, QPCT, QTGAL, RAB31, RAB34, RAB39A, RAD21L1, RAD51B, RADX, RAI2, RANBP3L, RAPGEF1, RARRES1, RASGRF2, RBM20, RBMS3, RCAN2, REEP1, RELN, RETN, RGL1, RGPD2, RGS1, RGS3, RGS6, RGSL1, RIBC2, RIGI, RILPL2, RIMS3, RNF19A, RNLS, ROR1, ROR2, RORA, RORB, RORC, RPP25, RPS6KA2, RSKR, RSPH3, RTKN2, RUNX1, RUNX2, S100A11, S100A8, S100A9, S1PR5, SACK1A, SACK1E, SAMD12, SAMD4A, SAMSN1, SARDH, SATL1, SCAMP5, SCAND3, SCN5A, SEC22A, SEL1L3, SELENOM, SELENOP, SELENOS, SEMA4A, SERPINB2, SERPINB8, SERPINB9, SERPINE1, SERPINH1, SESN3, SETBP1, SGCD, SGIP1, SGPP2, SH2D1B, SHLD2, SIGLEC10, SIMC1, SIRPA, SKA1, SKA3, SLA, SLA2, SLAMF1, SLAMF7, SLAMF8, SLC14A1, SLC14A2, SLC15A4, SLC16A10, SLC1A1, SLC1A4, SLC22A1, SLC22A14, SLC25A24, SLC26A8, SLC27A6, SLC2A13, SLC2A8, SLC35E4, SLC35F3, SLC37A2, SLC41A2, SLC41A3, SLC49A4, SLC4A10, SLC4A9, SLC5A1, SLC5A10, SLC5A3, SLC7A11, SLC7A5, SLC9A7, SLC9B2, SLCO2B1, SLIT2, SLIT3, SMAD3, SMCO3, SMIM12, SNED1, SNTA1, SNTG1, SNX21, SNX22, SNX7, SNX9, SORBS1, SOX4, SP140, SPAG1, SPART, SPATA6L, SPATA9, SPATS2L, SPINK4, SPMAP2L, SPMIP11, SPMIP8, SPOCK3, SPOPL, SPRY1, SSBP2, ST6GALNAC1, ST6GALNAC2, ST6GALNAC3, ST6GALNAC5, ST7, ST8SIA1, ST8SIA6, STAB1, STAP1, STAT4, STKLD1, STOX1, STPG4, STX7, STXBP6, STYK1, SUGCT, SUMF1, SUMO4, SUN3, SUPT20H, SUSD5, SV2C, SVEP1, SVIL, SYK, SYNE1, SYNGR4, SYNPO, SYT12, SYT9, SYTL2, TACC2, TAF4B, TAFA1, TAFA2, TANK, TBC1D9, TBL1X, TBXAS1, TC2N, TCF7L2, TDRD7, TECPR2, TECTA, TEK, TERB1, TESK2, TEX14, TEX38, TFEC, TG, TGFB1, TGFBI, TGFBR3, THAP2, THBS1, THEM6, THEMIS, TIAM1, TIGIT, TLL1, TLR3, TM6SF2, TMC2, TMC3, TMC7, TMCC3, TMEM106A, TMEM117, TMEM132C, TMEM163, TMEM244, TMEM71, TMOD2, TMPRSS12, TMTC2, TMTC3, TNF, TNFAIP6, TNFAIP8, TNFRSF10B, TNFRSF10D, TNFRSF11A, TNFRSF13B, TNFRSF4, TNFRSF9, TNFSF14, TNFSF9, TNIK, TNIP3, TNN, TNNT1, TNS3, TOX, TOX2, TP63, TPD52, TPK1, TPRG1, TPTE, TRABD2A, TRAF1, TRAT1, TRDMT1, TRIM17, TRIM69, TRIM74, TRIP4, TRPC1, TRPC7, TRPS1, TSHZ2, TSPOAP1, TSSK4, TTC16, TTC36, TTC39C, TUBA1C, TUBA4A, TUBA4B, TUBB2A, TULP3, TXNDC5, TYROBP, UBE2E2, UCK2, UEVLD, UGT8, USP49, USP54, USP6, USP6NL, UST, UTS2, VASH2, VAV3, VCAM1, VCAN, VIM, VKORC1L1, VLDLR, VNN2, VPREB3, VPS54, VRTN, VSIG10L, VSTM5, WDFY4, WEE1, WFDC3, WNT11, WNT4, WSB2, WSCD2, WWC2, WWOX, XBP1, XCL1, XCL2, XK, YES1, YIPF5, ZBED2, ZBTB16, ZBTB46, ZBTB47, ZBTB9, ZC3H11B, ZC3H12B, ZC3H12C, ZC3H12D, ZC3HAV1L, ZC4H2, ZCCHC14, ZDHHC14, ZEB2, ZFAND2A, ZFHX2, ZFHX4, ZFTA, ZFY, ZFYVE28, ZFYVE9, ZG16B, ZIK1, ZMAT4, ZMYND12, ZMYND15, ZNF16, ZNF229, ZNF239, ZNF263, ZNF280B, ZNF366, ZNF391, ZNF416, ZNF45, ZNF469, ZNF532, ZNF571, ZNF629, ZNF687, ZNF80, ZSWIM4, ZSWIM5

Column: 41590_2026_2535_MOESM6_ESM.xlsx-AdultTEM2_trajectory_genes-gene
Genes (1280): ABAT, ABCA3, ABCA6, ABCB1, ABCB4, ABHD3, ABLIM1, ABRAXAS2, ABTB2, ABTB3, ACAA2, ACER2, ACMSD, ACOT4, ACOT6, ACOXL, ACSM1, ACSS3, ACTA2, ADAM12, ADAM19, ADAM23, ADAM28, ADAM32, ADAMTS12, ADAMTS13, ADAMTS16, ADAMTS17, ADAMTS18, ADAMTS19, ADAMTSL4, ADCY4, ADCY5, ADCY9, ADGRF3, ADGRG3, ADGRL2, ADGRL4, ADGRV1, ADTRP, AFAP1, AFDN, AFF3, AGAP1, AGBL4, AGO4, AHNAK, AHR, ALAS2, ALCAM, ALDH1L1, ALG13, ALOX5, ALX3, ANG, ANGPT4, ANGPTL2, ANK3, ANKDD1A, ANKH, ANKRD24, ANKRD28, ANKRD33B, ANKRD6, ANKRD7, ANTXR2, ANXA1, ANXA2, ANXA4, AOAH, AP1S3, AP3B2, APOBEC3C, APOBEC3G, APOL1, AREG, ARHGAP10, ARHGAP11B, ARHGAP18, ARHGAP22, ARHGAP24, ARHGAP25, ARHGAP31, ARHGEF12, ARHGEF3, ARL3, ARL6IP6, ARMC3, ARSB, ARSJ, ARVCF, ASPM, ASTL, ATF3, ATP1B3, ATP2B2, ATP2B4, ATP6AP1, ATRNL1, ATXN1, AUTS2, AXL, B3GALT6, B3GALT9, B3GAT1, B3GNT4, B4GALNT3, B4GALNT4, B4GALT5, B9D1, BACE2, BACH2, BAG3, BAIAP2, BANK1, BASP1, BATF, BCAR3, BCL2, BCL2A1, BEST1, BEX1, BHLHE40, BHLHE41, BICDL1, BIRC3, BLK, BLNK, BLOC1S5, BLVRB, BMAL2, BMP8B, BNC2, BRCA2, BTBD2, BTBD9, BTD, C10orf90, C11orf91, C12orf75, C1QTNF4, C1S, C1orf141, C1orf159, C1orf21, C1orf74, C2CD4B, C2orf42, C3, C3orf18, C4orf51, C6orf132, CA10, CACNA1B, CADM1, CADM4, CALD1, CALHM6, CAMK1D, CAMK2B, CAMK2D, CAPN2, CARNS1, CASR, CC2D2A, CCDC138, CCDC149, CCDC163, CCDC175, CCDC187, CCDC192, CCDC38, CCDC63, CCDC74A, CCDC80, CCDC81, CCDC83, CCL20, CCL3, CCL3L1, CCL4, CCL4L2, CCL5, CCN4, CCNH, CCR6, CCR7, CCSER1, CD14, CD19, CD200R1, CD22, CD226, CD28, CD4, CD40, CD40LG, CD44, CD58, CD74, CD79A, CD82, CD8A, CDC14A, CDC14B, CDC50B, CDCA4, CDH20, CDH24, CDH4, CDK14, CDK20, CDK6, CDKL5, CEACAM21, CEBPA, CEBPD, CELSR1, CEMIP2, CENPB, CENPP, CEP112, CEP128, CEP135, CERK, CFAP276, CFAP299, CFAP73, CFAP77, CFAP99, CGAS, CHL1, CHN1, CHODL, CHRNA7, CHRNB4, CHST15, CHST7, CHST9, CHSY3, CILP2, CIP2A, CLDN19, CLEC12A, CLEC7A, CLECL1, CLIC2, CLIC4, CLIC5, CLIC6, CLMN, CMSS1, CMTM8, CNNM1, CNTNAP3B, COBLL1, COL13A1, COL15A1, COL4A3, COL5A1, COL5A3, COLGALT2, COLQ, COMP, CORO2B, COXFA4L3, CPE, CPHXL, CPNE8, CPQ, CPS1, CPSF4L, CRADD, CRHR2, CRIM1, CRIP1, CRTAC1, CRTAM, CRX, CRY1, CSF1, CSF2, CSGALNACT1, CSMD3, CST7, CTBP2, CTNNA1, CTNNA3, CTNNAL1, CTNND2, CXCL13, CXCL16, CXCR3, CXCR4, CXCR5, CXCR6, CYB5R5, CYP1B1, CYP27A1, CYP27B1, CYRIA, CYSLTR1, CYSLTR2, CYTH3, DAB1, DAPK1, DAPK2, DCDC2, DCHS2, DCLK3, DCP1B, DDR2, DDX20, DDX4, DECR2, DENND2A, DENND3, DENND4A, DENND5A, DGAT2, DHRS7B, DIO2, DIPK1B, DKK2, DKK3, DLG2, DLGAP1, DNAAF1, DNAI3, DNAJA4, DNAJB1, DNAJC1, DNAJC24, DNAJC28, DNAJC6, DNASE1L3, DNER, DOCK3, DOCK4, DOCK6, DOLK, DPP4, DPYSL4, DTHD1, DTNA, DUSP22, DUSP4, DYNC2H1, DYNLRB2, DYNLT3, DYNLT4, EAF2, ECE1, ECE2, EDA, EDARADD, EDN1, EEF1AKMT3, EEIG2, EFEMP2, EGR2, EHBP1L1, ELAPOR1, ELOVL6, EMP1, ENC1, ENKD1, ENPP1, ENPP2, ENPP5, ENTREP1, EOMES, EPAS1, EPB41L2, EPB41L3, EPB42, EPHA3, EPHA4, EPHA6, EPN2, EPSTI1, ERN1, ETV1, EVA1C, EVC, EXT1, FAAH, FAAH2, FAAP100, FAM107B, FAM110B, FAM135A, FAM149A, FAM171A1, FAM184A, FAM209B, FAM241A, FAM3B, FAM53B, FAS, FASLG, FAT3, FAT4, FBN3, FBXL14, FBXL17, FBXO2, FBXO27, FBXO32, FBXO43, FCER2, FCRL5, FER, FER1L5, FERMT2, FEZ1, FGD2, FGFBP2, FGFR3, FGGY, FHIP1A, FHIT, FHL1, FILIP1L, FLT1, FNDC1, FNDC11, FNDC3B, FNDC5, FOXO3, FOXP2, FREM1, FREM3, FRMD4A, FRMD4B, FRY, FSTL4, FXYD6, G0S2, GAB1, GAB2, GABPB1, GALM, GALNT10, GALNT13, GALNT18, GALNT3, GALNT6, GAN, GAP43, GAPDHS, GAREM2, GARIN4, GAS2L1, GATA1, GBE1, GBP2, GBP5, GCLM, GCNT2, GEM, GFI1B, GFPT2, GGA2, GHDC, GHR, GIMAP5, GIPC2, GK, GLB1, GLCCI1, GLCE, GLI3, GLIPR1, GLP1R, GLT1D1, GLUD1, GLYAT, GMPPB, GNAO1, GNG2, GNG4, GNLY, GPAA1, GPAT3, GPBAR1, GPC3, GPC6, GPHN, GPR137B, GPR137C, GPR146, GPR183, GPR35, GPR37L1, GPR39, GRAMD1B, GRAMD2B, GRAP2, GRID2IP, GRIK2, GRIN3A, GRIP1, GSKIP, GULP1, GYG1, GZMA, GZMB, GZMH, GZMK, H1-1, H3-7, H4C13, H4C14, HAS2, HAUS4, HBA1, HCN2, HDAC9, HDX, HEATR4, HEATR9, HECW2, HES1, HES4, HFM1, HGSNAT, HHLA2, HIGD1B, HIKESHI, HIVEP3, HK3, HLA-DMB, HLA-DPA1, HLA-DPB1, HLA-DQA1, HLA-DQB1, HLA-DRA, HLA-DRB1, HLA-DRB5, HMSD, HNF4G, HNRNPLL, HOMER1, HPSE2, HRK, HS2ST1, HS3ST1, HS3ST5, HSP90AA1, HSPA1A, HSPA1B, HSPA6, HSPD1, HSPH1, HTRA1, HUS1B, ICOS, IDO1, IDO2, IER3, IFI30, IFIT2, IFIT3, IFNG, IFNGR1, IFT70A, IGDCC4, IGSF21, IGSF22, IKZF2, IKZF3, IL12RB2, IL13, IL13RA1, IL17D, IL18RAP, IL1A, IL1B, IL1R1, IL1R2, IL23R, IL27, IL2RA, IL4I1, IL5RA, IMMP2L, INAVA, INKA1, INPP4B, INTS6, IPO13, IQCM, IRAK2, IRF2BP1, IRF4, IRF8, IRGM, ISM1, ITFG2, ITGA1, ITGA5, ITGA7, ITGA9, ITGAE, ITGAV, ITGB4, ITK, ITPKA, ITSN1, IZUMO4, JAG2, JAKMIP2, JAZF1, JHY, KAZN, KCNAB1, KCNB2, KCNC2, KCND2, KCNIP4, KCNJ13, KCNJ3, KCNMB2, KCNQ3, KCNQ5, KCTD16, KCTD3, KIAA0513, KIAA0825, KIF13B, KIF20B, KIF21A, KIF5C, KIF6, KIFBP, KIFC3, KIR3DL1, KIRREL2, KLHDC8B, KLHL13, KLHL20, KLHL21, KLHL29, KLHL4, KLKB1, KLRB1, KLRC1, KLRF1, KSR1, L1CAM, L3MBTL4, LAMA1, LAMA3, LANCL1, LARGE1, LCA5, LDLRAD3, LDLRAD4, LEFTY1, LGALS1, LGALS3, LGALSL, LGI4, LGR4, LGR6, LHFPL2, LHFPL4, LIFR, LILRB4, LIMA1, LINGO2, LMCD1, LMNA, LMNTD1, LMO2, LMTK1, LONRF3, LPCAT1, LRIG1, LRMDA, LRP12, LRP2, LRRC23, LRRC32, LRRC49, LRRC61, LRTM3, LYPD6B, LYZ, MAF, MAGI1, MAGI3, MAGIX, MAMLD1, MAN1A1, MANF, MAP2, MAP3K19, MAP3K5, MAP4K5, MAPK10, MARCKS, MAST4, MB21D2, MBNL2, MBNL3, MBOAT1, MCC, MCOLN2, MCTP1, MDFIC, MDGA1, MDK, ME1, MEGF9, MEIS1, METRNL, METTL24, MFAP3L, MFHAS1, MFSD11, MGST3, MICAL2, MICAL3, MID1, MIP, MIPEP, MITF, MLF1, MMP15, MMP16, MMP19, MMP28, MNDA, MNS1, MOB3B, MOCS3, MOGAT1, MORC4, MORN4, MPEG1, MPHOSPH10, MPHOSPH6, MRAS, MRPL1, MRPS6, MS4A1, MS4A7, MSC, MSS51, MT-ND6, MT1E, MTSS1, MUC1, MUC6, MUSTN1, MX2, MXI1, MXRA7, MYBL1, MYBPC1, MYC, MYH13, MYO1D, MYO1E, MYO6, MYOCD, MYOCOS, MYOZ3, NAALADL2, NABP1, NAV1, NCAM1, NCEH1, NCKAP1, NCKAP5, NCMAP, NCS1, NDRG1, NDST1, NECTIN3, NEK2, NELL1, NELL2, NEO1, NETO2, NEXMIF, NFATC2, NFIA, NFIL3, NFKB1, NFKBIA, NIBAN1, NIPAL4, NKAPL, NKG7, NLRP3, NLRP9, NMRK1, NPC1, NPHS1, NPTX2, NR3C2, NR5A2, NR6A1, NRG1, NRG3, NRSN2, NTN4, NTRK2, NUS1, OASL, ODAPH, ORMDL2, OSBPL3, OSBPL7, OTUD7B, OXCT2, P2RY13, P2RY14, P2RY8, P4HA1, PADI2, PADI6, PAK1, PALM3, PAM, PAQR5, PARD3B, PATL2, PAX5, PBX3, PBX4, PCBP3, PCED1B, PCSK5, PDE4B, PDE4C, PDE6C, PDGFD, PDK3, PELI1, PELI3, PER3, PERP, PEX3, PFN4, PGAP1, PGAP4, PHACTR2, PHF19, PHF6, PHLDB2, PHLPP1, PHTF1, PIK3AP1, PIK3CB, PIK3R3, PIK3R5, PIM1, PKIA, PKP4, PLA2G2C, PLA2G4A, PLA2G4C, PLAAT3, PLAGL1, PLAT, PLAUR, PLCB1, PLCL1, PLCXD2, PLD1, PLEC, PLEK, PLEKHA5, PLEKHA6, PLEKHG1, PLEKHG6, PLEKHN1, PLGRKT, PLIN2, PLPP1, PLXDC2, PLXNA4, PLXNB1, PLXNC1, PLXND1, PMEPA1, PNOC, PNP, POF1B, POFUT2, POGK, POLN, POU2F3, PPARG, PPCDC, PPM1L, PPP2R2B, PPP4R4, PRAG1, PRAM1, PRB2, PRB3, PRDM1, PRELID2, PRF1, PRICKLE1, PRKACB, PRKAG1, PRKCE, PRKG1, PRKN, PRKX, PRNP, PROM1, PROSER2, PRR15L, PRR5L, PRSS51, PRSS57, PSD2, PSTPIP2, PTGS2, PTH1R, PTK2, PTPN1, PTPN13, PTPN21, PTPN22, PTPRF, PTPRM, PUDP, PXDC1, PYHIN1, QPCT, QTGAL, RAB31, RAB34, RAB39A, RAD21L1, RAD51B, RADX, RAI2, RANBP3L, RAPGEF1, RARRES1, RASGRF2, RBM20, RBMS3, RCAN2, REEP1, RELN, RETN, RGL1, RGPD2, RGS1, RGS3, RGS6, RGSL1, RIBC2, RIGI, RILPL2, RIMS3, RND2, RNF19A, RNLS, ROR1, ROR2, RORA, RORB, RORC, RPP25, RPS6KA2, RSKR, RSPH3, RTKN2, RUNX1, RUNX2, S100A11, S100A8, S100A9, S1PR5, SACK1A, SACK1E, SAMD12, SAMD4A, SAMSN1, SARDH, SATL1, SCAMP5, SCN5A, SEC22A, SEL1L3, SELENOM, SELENOP, SELENOS, SEMA4A, SERINC2, SERPINB2, SERPINB8, SERPINB9, SERPINE1, SERPINH1, SESN3, SETBP1, SGCD, SGIP1, SGPP2, SH2D1B, SHLD2, SIGLEC10, SIMC1, SIRPA, SKA1, SKA3, SLA, SLA2, SLAMF1, SLAMF7, SLAMF8, SLC14A1, SLC14A2, SLC15A4, SLC16A10, SLC1A1, SLC1A4, SLC22A1, SLC25A24, SLC26A8, SLC27A6, SLC2A13, SLC2A8, SLC35E4, SLC35F3, SLC37A2, SLC41A2, SLC41A3, SLC49A4, SLC4A10, SLC4A9, SLC5A1, SLC5A10, SLC5A3, SLC7A11, SLC7A5, SLC9A7, SLC9B2, SLCO2B1, SLIT2, SLIT3, SMAD3, SMCO3, SMIM12, SNED1, SNTA1, SNTG1, SNX21, SNX22, SNX7, SNX9, SORBS1, SOX4, SP140, SPAG1, SPART, SPATA6L, SPATA9, SPATS2L, SPINK4, SPMAP2L, SPMIP8, SPOCK3, SPOPL, SPRY1, SSBP2, ST6GALNAC1, ST6GALNAC2, ST6GALNAC3, ST6GALNAC5, ST7, ST8SIA1, ST8SIA6, STAB1, STAP1, STAT4, STKLD1, STOX1, STPG4, STX7, STXBP6, STYK1, SUGCT, SUMF1, SUMO4, SUN3, SUPT20H, SUSD5, SV2C, SVIL, SYK, SYNE1, SYNGR4, SYNPO, SYT12, SYT9, SYTL2, TACC2, TAF4B, TAFA1, TAFA2, TANK, TBC1D9, TBL1X, TBXAS1, TC2N, TCF7L2, TDRD7, TECPR2, TECTA, TEK, TERB1, TESK2, TEX14, TEX38, TFEC, TG, TGFB1, TGFBI, TGFBR3, THAP2, THBS1, THEM6, THEMIS, TIAM1, TIGIT, TLL1, TM6SF2, TMC2, TMC3, TMC7, TMCC3, TMEM106A, TMEM117, TMEM132C, TMEM163, TMEM244, TMEM71, TMEM82, TMOD2, TMPRSS12, TMTC2, TMTC3, TNF, TNFAIP8, TNFRSF10B, TNFRSF10D, TNFRSF11A, TNFRSF13B, TNFRSF4, TNFRSF9, TNFSF14, TNFSF9, TNIK, TNIP3, TNN, TNNT1, TNS3, TOX, TOX2, TP63, TPD52, TPK1, TPRG1, TPTE, TRABD2A, TRAF1, TRAT1, TRDMT1, TRIM17, TRIM69, TRIM74, TRIP4, TRPC1, TRPC7, TRPS1, TSHZ2, TSPOAP1, TSSK4, TTC16, TTC36, TTC39C, TUBA1C, TUBA4A, TUBA4B, TUBB2A, TULP3, TXNDC5, TYROBP, UBE2E2, UCK2, UEVLD, UGT8, USP49, USP54, USP6, USP6NL, UST, UTS2, VASH2, VAV3, VCAM1, VCAN, VIM, VKORC1L1, VLDLR, VNN2, VPREB3, VPS54, VRTN, VSIG10L, VSTM5, WDFY4, WEE1, WFDC3, WNT11, WNT4, WSB2, WSCD2, WWC2, WWOX, XBP1, XCL1, XCL2, XK, YES1, YIPF5, ZBED2, ZBTB16, ZBTB46, ZBTB47, ZBTB9, ZC3H11B, ZC3H12B, ZC3H12C, ZC3H12D, ZC3HAV1L, ZC4H2, ZCCHC14, ZDHHC14, ZEB2, ZFAND2A, ZFHX2, ZFTA, ZFY, ZFYVE28, ZFYVE9, ZG16B, ZIK1, ZMAT4, ZMYND12, ZMYND15, ZNF16, ZNF229, ZNF239, ZNF263, ZNF280B, ZNF391, ZNF416, ZNF45, ZNF469, ZNF532, ZNF571, ZNF629, ZNF687, ZNF80, ZSWIM4, ZSWIM5
